Paper: PMC10883046
Gene lists read by software from the paper's tables and supplementary files (Rummagene). Names were converted to human gene symbols, whatever the organism studied; row order is not kept.

Column: fimmu-15-1332317.nxml-Table_1-University_of_Bristol_database; fimmu-15-1332317.nxml-Table_3-University_of_Bristol_database
Genes (6): CX3CL1, FGF21, IL10RA, IL5, LTA, MIF

Column: fimmu-15-1332317.nxml-Table_2-University_of_Bristol_database; fimmu-15-1332317.nxml-Table_4-University_of_Bristol_database
Genes (29): ADA, ARTN, CCL11, CCL19, CCL2, CCL23, CCL28, CCL5, CCL7, CD244, CD274, CD5, CD6, CDCP1, CX3CL1, CXCL10, CXCL8, CXCL9, DNER, HGF, IL17A, IL18, IL2, IL7, KITLG, NRTN, PLAU, SLAMF1, VEGFA

Column: DataSheet_1.xlsx-Supplementary_table_2-Exposure
Genes (32): CCL11, CCL2, CCL27, CCL3, CCL4, CCL5, CCL7, CSF1, CSF3, CXCL8, CXCL9, HGF, IFNG, IL10, IL13, IL16, IL17A, IL18, IL1B, IL2, IL2RA, IL4, IL5, IL6, IL7, IL9, KITLG, LTA, MIF, TNF, TNFSF10, VEGFA

Column: DataSheet_1.xlsx-Supplementary_table_3-Gene_ID; DataSheet_1.xlsx-Supplementary_table_5-Gene_ID
Genes (91): ADA, ARTN, AXIN1, CASP8, CCL11, CCL13, CCL19, CCL2, CCL20, CCL23, CCL25, CCL28, CCL3, CCL4, CCL7, CCL8, CD244, CD274, CD40, CD5, CD6, CDCP1, CSF1, CST5, CX3CL1, CXCL1, CXCL10, CXCL11, CXCL5, CXCL6, CXCL8, CXCL9, DNER, EIF4EBP1, FGF19, FGF21, FGF23, FGF5, FLT3LG, GDNF, HGF, IFNG, IL10, IL10RA, IL10RB, IL12B, IL13, IL15RA, IL17A, IL17C, IL18, IL18R1, IL1A, IL2, IL20, IL20RA, IL22RA1, IL24, IL2RB, IL33, IL4, IL5, IL6, IL7, KITLG, LIF, LIFR, LTA, MMP1, MMP10, NGF, NRTN, NTF3, OSM, PLAU, S100A12, SIRT2, SLAMF1, STAMBP, SULT1A1, TGFA, TGFB1, TNF, TNFRSF11B, TNFRSF9, TNFSF10, TNFSF11, TNFSF12, TNFSF14, TSLP, VEGFA

Column: DataSheet_1.xlsx-Supplementary_table_4-Outcome
Genes (29): CCL27, CCL3, CCL5, CCL7, CSF1, CSF3, CXCL8, CXCL9, HGF, IFNG, IL10, IL13, IL16, IL17A, IL18, IL1B, IL2, IL2RA, IL4, IL5, IL6, IL7, IL9, KITLG, LTA, MIF, TNF, TNFSF10, VEGFA
